Source: Rummagene, which extracts columns of genes from supplementary tables. Genes are given as human symbols even where the study used another organism, and not in the table's order.

Genes (13): CCL3 IL5 CCL2 IL4 CCL5 CCL4 CXCL5 IL2 IL10 CXCL8 IL6 IL17A VEGFA
Column: falgy-05-1466480.nxml-Table_3-Inflammatory_cytokine; Table1.docx-5-Inflammatory_cytokine_pg_mL; Table1.docx-10-Inflammatory_cytokine_in_serum; Table1.docx-10-Inflammatory_cytokine_in_nasal_secretions

Genes (281): FOXD4 PAX6 LMOD3 ALDOB LONRF2 POTEG CCL23 CLEC4F CRYBB3 DKK2 NALF2 RNF212B LOC102724594 CH25H PKHD1 SHOX2 KCNIP4 EDIL3 KCNJ10 TAS2R38 POTEE NTM GRID1 WIPF3 IGLL5 KPNA7 CCBE1 SCRT1 CLC CST6 NEU4 GPR20 LRRC74A MIXL1 GSTA1 KLRF2 NECAB1 TWIST1 CCL20 CDH13 DNER CFAP210 CHST5 CYP11A1 DZIP1 CCL1 TNFRSF17 PAX2 CDK15 VPREB1 CDH17 AVPR1B GOLT1A VWA3B SYNDIG1L LAIR2 TJP1 SP6 CEBPE TPH2 FOXD4L3 IFNL1 CD276 GLI3 PNMA6A ODAD2 TNFRSF11B GPR4 PRH2 TMEM52 SEMA5B SIGLEC8 SI SLC7A8 PHYHIP F11 PRB2 DSPP GSC DNAH5 NR4A2 GPR62 ULBP2 CYP26A1 IL1A GKN2 NAALAD2 KCNJ4 RAP1GAP TRPM8 WEE2 ANKRD60 CUZD1 GRIFIN F7 CD164L2 GGN FN1 TRPA1 OR2L8 HTR2C RPS4Y2 FERMT1 CTHRC1 FGF14 NLRP11 SCN11A ATP2B3 FBXW10B SCG3 GOLGA6A SPMIP5 ALOX15 ZNF556 VSTM1 ASB11 WDR93 FAM246A RHBDL2 GPHA2 MET C17orf107 DNAAF3 IL36A FOXA3 PAH KCNH7 TMC1 SORBS2 GPR152 NPIPA8 SLC16A14 G0S2 C3orf22 MPPED1 MYO3A KRTAP12-3 ZPLD1 RHOXF2 SCGB1C1 FOSL1 TMEM210 EGR1 GLDN DSG3 IL17RB TBC1D3K GPR3 OR2I1 TSPYL6 DUSP2 RASL11B CXCL8 DNAJC25-GNG10 FAM107A GSDMC CDH5 FOSB COL20A1 COL4A6 LOC102724560 SLX1B OR1K1 OR1B1 ADIG DCX MRGPRX2 CACNA1S HSFX1 FAM181A TAF11L10 GRXCR2 SLC16A9 CA5A EGR3 MNS1 PPP1R14C PCDHB2 RIMKLA FA2H PRSS33 CLDN14 SCO2 DGCR6 NR4A3 SLC38A4 GDA CDH6 RGS1 ALKAL2 TBX3 OLIG2 TMEM151B JUN DUOXA1 PCDH18 CD69 COL21A1 ROR2 MYOM2 CIMIP4 GLYATL3 FAM3B GRM8 ENPEP SCHIP1 MCCD1 AOC1 COL6A5 MYOZ3 TUBAL3 CYP3A4 RAX2 SLC35G3 OSR2 MAFF GLDC PTGS2 GPRC5D RAB42 TUBB2B MAG KCNJ8 SEBOX OR2L3 ACADL CYP11B1 SLC2A7 SLC25A41 ADAMTS12 HIPK4 VIP PER1 PCDH15 SMAD9 SMPD3 CREB3L1 CHRDL2 PREX2 NEBL ADCY2 PTGES EXOC3L4 TENM4 NEUROD2 IL33R MYH14 SLC29A1 TMEM119 INSM2 NUPR2 ANKRD30BL IGF1 AREG PMP22 TMPRSS15 IQCJ-SCHIP1 TP53AIP1 GARIN1B CAPN11 ATF3 TMPRSS7 HGFAC ACSM5 C1orf87 FBLN1 FREM2 CCL14 TNNI3 SPAG4 WFIKKN2 NOTCH2NLB TFF3 STARD6 KCNJ12 OTOG HBEGF DLGAP2 SHISA3 EGR2 CHGB
Column: Table1.docx-2-ENSG_ID

Genes (281): PCDH18 CDH6 CH25H TNFRSF17 IQCJ-SCHIP1 SEMA5B GOLGA6A LRRC74A F8A2 IL1A CST6 CFAP210 MCCD1 RASL11B EGR2 NR4A3 OSR2 OR2I1 GALNT13 GLYATL3 TMPRSS7 VWA3B FN1 SPAG4 ADAMTS12 IL33R TRPM8 C3orf22 KCNJ12 SEBOX HTR2C PPP1R14C CD69 TENM4 MYO3A EXOC3L4 GSTA1 GPHA2 PREX2 TWIST1 FERMT1 ZPLD1 TP53AIP1 OR1K1 F7 SCO2 DGCR6 ULBP2 LONRF2 CCL1 VSTM1 GRM8 PPIAL4D RAX2 FOXD4 FA2H CYP3A4 GPR152 ANKRD30BL GKN2 CA5A ANKRD60 WFIKKN2 KLRF2 SLC16A9 GARIN1B GRIFIN GPRC5D IGLL5 PCDHB2 NALF2 TMEM52 WDR93 FOXD4L3 GDA CCL14 JUN TNFRSF11B SLC25A41 HGFAC DNAJC25-GNG10 TUBAL3 SCHIP1 MYOZ3 MAG PMP22 CXCL8 KRTAP12-3 OTOG EGR3 SHISA3 CCBE1 SMPD3 FBXW10B VPREB1 MPPED1 SLC16A14 SMAD9 GSDMC HSFX1 RPS4Y2 COL6A5 CACNA1S TJP1 RIMKLA GLI3 NEBL DCX CTHRC1 SHOX2 PTGS2 GSC TMC1 RAB42 NTM FOSB CUZD1 CDH5 GGN SCRT1 CLEC4F OR2L3 KCNIP4 PRSS33 CAPN11 COL21A1 PHYHIP OR2L8 GPR20 FAM181A IGF1 SLC2A7 NUPR2 DLGAP2 TAS2R38 NLRP11 TRPA1 MYH14 ATF3 NEU4 DSPP OLIG2 TUBB2B MNS1 GPR3 HIPK4 SCGB1C1 SPMIP5 G0S2 FGF14 GPR62 PKHD1 CYP11A1 TMEM119 IL36A MYOM2 ENPEP WEE2 CD164L2 EDIL3 FBLN1 SLC29A1 WIPF3 DSG3 PCDH15 DNER RHOXF2 DUSP2 TBC1D3K CHGB SIGLEC8 FOXA3 ALDOB C1orf87 NPIPA8 CRYBB3 PRH2 FOSL1 AREG SLC38A4 TNNI3 TBX3 ZNF556 TMEM210 DKK2 LAIR2 CDH13 F11 SI CDK15 PTGES POTEE ALKAL2 PAX6 NPBWR1 CREB3L1 FAM3B DNAH5 FREM2 PAX2 GRID1 CYP26A1 C17orf107 CLC SP6 TSPYL6 INSM2 ROR2 TMEM151B RAP1GAP LOC102724594 KCNJ8 KCNH7 GRXCR2 CHRDL2 SCN11A MRGPRX2 NECAB1 LMOD3 SLC7A8 POTEG PNMA6A RNF212B ATP2B3 IFNL1 CCL23 MET STARD6 KPNA7 ACSM5 NR4A2 MAFF KCNJ10 DNAAF3 TFF3 CHST5 TMPRSS15 GLDN CCL20 ODAD2 COL4A6 PRB2 RGS1 GOLT1A GPR4 VIP DUOXA1 CLDN14 FAM107A AOC1 HBEGF OR1B1 RHBDL2 SLX1B IL17RB MIXL1 CYP11B1 KCNJ4 EGR1 ADCY2 NEUROD2 SLC35G3 ALOX15 AVPR1B CEBPE NAALAD2 TAF11L10 TPH2 CIMIP4 CDH17 DZIP1 ASB11 GLDC ACADL PAH ADIG COL20A1 SORBS2 SYNDIG1L CD276 SCG3
Column: Table1.docx-2-Gene_symbol

Genes (12): IL5 IL4 CCL2 CXCL8 IL10 CCL3 CCL4 IL6 CCL5 IL2 VEGFA IL17A
Column: Table1.docx-6-Inflammatory_cytokine_in_serum; Table1.docx-7-Inflammatory_cytokine_in_serum_1; Table1.docx-9-Inflammatory_cytokine_in_serum

Genes (12): CCL4 CCL2 IL5 IL6 IL2 IL10 IL17A CCL3 CXCL8 CXCL5 CCL5 IL4
Column: Table1.docx-7-Inflammatory_cytokine_in_serum

Paper: PMC11543571
